Gene lists read by software from the paper's tables and supplementary files (Rummagene). Names were converted to human gene symbols, whatever the organism studied; row order is not kept.

Genes (42): AKR1C4, ALPK1, ARC, CA1, CES1, CES3, CXCL2, CYP1A1, DIO1, EMILIN2, FERMT1, FST, GPRC5B, HACL1, HSD17B6, ID1, IL1R2, INMT, IRAK1BP1, KIF1A, KLF5, LRP8, LTBP2, MEGF6, MEX3A, MGAT3, MMP13, MMP7, MRC2, MTCL1, NFE2, NFKBIZ, NUDT7, PABPC1L, PIK3IP1, RASSF10, RETSAT, SELENBP1, SH3BP4, SYTL5, TGFB3, TMEM86B
Column: JCMM-25-867-s004.doc-0-Symbol
Caption: genes were identified and 52 of them existed in DNBs (Figure 4A, Supplemental Table **S1**)  Table S1‐S4  Click here for additional data file

Paper: PMC7812286
